Paper: PMC8928590
Source: Rummagene, which extracts columns of genes from supplementary tables. Genes are given as human symbols even where the study used another organism, and not in the table's order.

Column: 12864_2022_8441_MOESM2_ESM.xlsx-Table_S4-Unnamed_4
Caption: (See Methods). Using the MALBAC method [42], we amplified and sequenced a total of **1**  Additional file 2:
Genes (1879): NEK1, SASS6, GOLM2, LMNTD1, NCBP1, SLC16A9, CFTR, KLF5, PGBD1, ARHGAP26, NINL, POLI, LALBA, SLC39A8, SMARCC1, PTPN4, ZNF621, TCF7L1, EPG5, SLC25A21, PLA2G2A, PDE8A, UNC13B, EPHA3, ST7, CLIP2, CHPT1, BYSL, NEK5, MYH9, MAN2A1, DDX19A, SLC16A1, PANX1, NUDT21, KLF3, KPNA6, MCRIP1, PRDX6, SPIRE1, LMO4, PTPN12, EDN3, BABAM2, GIN1, NKX6-2, BCKDHB, CDH23, FBXO47, CDV3, LAPTM4A, ITGB3BP, XRCC1, ZNF154, CD24, SCAF4, CELF2, HSPA1L, WTAP, ABCA3, NDUFAF6, CYCS, LRAT, NLGN1, CTR9, ATPAF1, PHF10, MACROH2A2, CBR1, MRPS24, LACTB, GIMAP6, KIF27, TSPAN9, MROH2A, RAB11A, IER3IP1, FMN2, C1R, UTRN, RRAGD, BHMT, USP8, FBXL20, ADGRE1, TMC7, HAUS2, ZNF143, ADGB, PHTF2, PUM2, TMEM232, RBM47, SAFB2, TARDBP, MFSD1, SEC23A, MORF4L1, AHCYL2, UTP6, MBNL1, DGKB, URM1, ADGRD1, EIF3F, P2RX5, STK38, TMEM225, CACNA2D1, SLCO3A1, PLPPR3, HSDL2, MCF2L2, TRIM52, NPC1, TNXB, CFL2, PCBP1, PCNP, LCN1, CDK2, SPATS2, ZC3H15, HSPA1A, OGA, E2F3, CRADD, AANAT, STAT5B, UGT2B10, CXCR1, RASEF, CLIC6, FZD3, RPS15A, CLMP, PPP1R10, OPCML, CD1D, KCNAB1, RUNDC3B, SIMC1, MGAT4A, SYT14, ASPM, ISCU, RALGAPA1, DCTN5, LRBA, GLG1, MLH1, OMA1, SUMO3, EIF4G3, SAA2, PCSK1, ADAT1, NUDT4, LYSET, C1D, COQ2, TUFT1, DNMBP, MCFD2, NUSAP1, GLYATL2, EPHB1, SPTLC2, DENR, ANO6, HMG20B, SMIM14, MYT1L, TRPM6, SEPTIN2, RAB18, DDX21, CBFA2T2, ADK, MARK1, PDE4DIP, CSDE1, FOXP2, CTDNEP1, SGCD, SDHC, CNTN3, FOLR3, GSTA5, CMC2, LMLN, CARF, TARP, ALK, CTBP2, SLU7, CAPNS1, MSANTD2, OVGP1, PRRC2C, LCE3C, NOAZFP, RELA, MRPL45, SNU13, RABL2B, APBA2, AADACL3, SLC25A30, HPS3, DYNLL1, LMBRD1, APEX1, HPCAL4, MYH1, MOV10L1, IDH1, STRAP, RAD21, WASL, GPBP1, SMURF2, CCNYL1, CDH20, TAGLN3, PTGFR, NARF, DPY19L1, MTIF3, NUP133, DUOX2, GGTA1, DCDC2C, KRT33A, GLRA3, VCAM1, COPS8, NECTIN2, PCDH8, RBMS3, GON7, EP300, CD276, DNPH1, HSPD1, LVRN, TRAF6, KCNA5, CCR5, UBE2D4, MASTL, CHST9, SAAL1, CBX2, STPG2, TNNT2, KIF14, NEK10, PCDHA4, RPN2, ELOVL5, CCDC66, GIGYF2, ABCE1, RBBP4, NT5C3A, ZBTB26, ZFYVE1, DPYSL2, IL3RA, AASDHPPT, KLRC1, RPA2, JCAD, SLC22A10, ASB15, SLC25A36, NUCLEOLIN, SH3BP4, RNF150, SORCS3, DUSP5, POGZ, KXD1, SMARCD1, OR6C68, SEMA3D, SRSF10, UBE2U, NARS1, YWHAQ, LEPR, FCGR2B, WBP1L, IL34, UBQLN4, PCDHGA5, TP63, KCNA3, ICAM1, OR51A7, RBPJ, SMAGP, ADNP2, CHMP4B, HEXB, AQR, UNK, PPM1B, TANGO6, RIDA, LCP1, SIPA1L1, MRPL17, SEPTIN11, DUOX1, LUZP2, PYURF, SLC27A5, FAM219B, IRS1, PRELID2, SERPINA6, MYO5C, C1GALT1, RNF115, CSMD3, SEC14L4, UBE2D1, TTC29, NOL8, H2AC20, KCNA4, CTH, RAMAC, FADS2, GPR3, H3-5, FBXO5, GDPD4, THSD1, MED6, SRSF12, CFH, PLSCR4, SIAH1, RRM2B, AKR1C3, OR52N1, RPF2, SET, CDH12, UBE3A, ETF1, AMBRA1, SPG21, SLC25A22, BPIFA1, ZNF550, SDC3, RAB27A, BFAR, EPB41L2, ENTREP2, SLC25A40, LRRK1, LMBRD2, GLRX, LIN28A, EPHA7, PLCXD1, HNRNPL, USO1, FCGR2A, IL33, ENOX1, NKAPL, SREBF2, RNGTT, TAMM41, MANBA, RNASE1, PHC2, POFUT3, LDAH, CORIN, CNIH1, ATP6V0C, MAL, TUBA1C, PPM1A, CHD9, FZD1, GLUD1, GTF2IRD1, CCL3, HBZ, KRT83, PDE6D, DTD1, PAM, LEFTY2, FLYWCH1, TNFSF12, SCN9A, MIXL1, KCNH8, UMAD1, H2BC11, ARF4, TGFBR2, YWHAH, TSPYL5, CFAP20DC, PHYHIPL, HMMR, CTNNA1, RAD23B, HS3ST3A1, UNC13C, PPFIA1, NPTN, MCL1, CARMIL2, INTS2, TSHR, ITLN2, NEB, FRA10AC1, ROCK2, SNRPN, CCNT1, USP34, TUBG1, CTF1, GBP6, PRELID3B, RAN, PGAM1, SERPINA5, BLMH, ARK2C, MOSMO, GSTO1, DLAT, DENND2A, PCNX4, CPNE4, CHORDC1, ZCCHC9, TBL1XR1, MIPOL1, TFPI, SSH2, ITGAD, ACER3, ADAM32, LTBP1, TRPA1, ST13, SERPINB10, DNAJC28, DMGDH, UNC5D, ADGRG1, OR8D2, MTNR1B, DNAJC16, ALDH3A2, TPM3, ITGA6, ASB3, PREX2, KIR2DS1, CCNH, NELL2, GCNT2, ADAM10, SLC10A7, CDYL, DCBLD2, NUP54, CTNNA2, MRPL22, KLHL28, ST6GALNAC5, NEGR1, MAP2K4, MSRA, COPS2, FBXW11, GTF2A1, SLC2A13, KCNC3, INPP5F, POC5, VAPB, DNAJC10, TAF5L, HADH, AIDA, WDR72, CYP4X1, ARMH4, H4C7, SMYD3, KLF17, ARL6, MAP3K7, KANK1, LYPLA1, DNAL1, ZNF75A, DPP10, STX17, NR6A1, CCSER1, KCNIP4, OTX2, SS18L2, IRF2BP1, HSPA4, SERPINB8, ARL6IP6, RASA3, LRRFIP2, NUDT15, ARB2A, POLN, WDR4, TADA2A, SUN3, ADCY5, MPHOSPH10, VMA22, C2CD4B, TET1, RAB22A, SCFD1, CD164, USP15, SCFD2, SND1, FBLN5, SNX4, SMAD2, H2AC19, ANAPC1, ABHD6, OSBP2, ZNF512, EFCAB8, KRT33B, SYT2, PYY, TTC9C, GTF2I, PCDHA3, ARID1B, AP1S1, MAPDA, PAAF1, CSRNP3, TMEM45A, FMO4, PCMTD2, GLT1D1, SEC24A, ARFIP1, SNX13, SDAD1, DDHD2, IFNL3, TBC1D32, ATL1, GDF3, OTUD6B, DDX5, KCNA6, RB1CC1, ZCCHC7, C6, DDX19B, GPCPD1, NDUFS4, PADI4, DDA1, TRA2B, OR52N2, TENT2, NCOA4, TIMCC, TGFBR3, ARHGAP12, CLPB, KRT81, PRRC2B, TACR3, TRIM33, AP2B1, KRT6B, PRG3, KRT6C, KLRC2, SDHD, ALDH3B1, TOMM20, RFXAP, OCA2, LRRFIP1, IQGAP2, CBX1, RNF19B, CDC42SE2, ZNF677, NAA16, ARHGAP44, PLCB1, PKP2, ARPP21, TMT1A, BCL2L13, SOX5, NUFIP2, DPP6, OR8G5, CHP1, GSR, PLLP, SLC35B4, NCKAP1, BMP8A, BIRC2, SKIC3, CADM2, ABRAXAS2, DHRS7B, ASCC1, RAD50, TSC22D2, SNAP23, ARHGAP42, STARD9, RAB30, CYP17A1, SUMO2, CLDN12, LAMA2, DDX39B, TBC1D1, CD1A, GIMAP5, COX16, DNAJC5B, FBXL14, ITGAX, UAP1L1, CLEC16A, BCAS2, RALGAPA2, CYP4F2, PIP5K1B, TUBB, TMPRSS13, MKRN1, BCAT1, PTS, OPN5, STRN, C2CD5, SWAP70, STX3, PDE5A, CD244, CCPG1, FER, SPIC, NSMAF, TMEM230, LPGAT1, OSBPL1A, NLRP2, DMRT1, TEX10, WDFY3, TMED6, IFT80, TSPAN3, AREL1, UNC80, FBXL19, PXMP4, VPS35L, PCDHA2, NDUFAF4, PIK3CB, CBL, LYRM4, GNB4, ANXA5, CEP120, ASIC5, TRPV6, MCOLN2, RP9, BIRC5, RAP1B, BRMS1L, H1-2, PPFIBP1, IL6, MSI2, ZZZ3, ESR1, F2RL1, CLEC2B, STUM, KDM3B, ABHD17C, CDH17, BECN1, PGPEP1, TUBA4A, GCSH, MROH8, INO80, LONRF1, NRG3, CLIP3, HS3ST3B1, FAM3B, INTS3, STIM2, UBE2D3, POLR2B, LGALSL, ASZ1, LCE1B, RMND5B, BET1, ANKS1B, MROH9, UBQLN1, PHLDB1, WWOX, TMEM71, CDK5RAP1, EXOG, PCDHGA3, CYP4V2, RNF130, AGBL1, PACRG, WDR91, NAA50, POR, TAAR9, CDC14A, MCUB, PDLIM1, IL2RB, OR3A1, PPP1CC, NDEL1, ELOVL6, CCDC57, PRPF3, HECTD4, LMTK2, CDH13, KCNK2, OSBPL9, CRCP, RNASE2, PTP4A1, LIPA, ZMYM6, DAP, SSU72, MSANTD4, XCL2, GSTA2, PLD1, TSGA10, ADH6, BCL2L11, SP140L, CUL7, RYR2, CIMAP3, SLC24A2, SKP2, MYH8, KIAA0753, BBS9, PERP, SLC5A8, PELI1, MYADM, RNF38, NSG2, CYP3A4, RAB21, LIN7C, ELOVL7, BNIP3L, IPO9, MTUS2, AOC3, EPB41L5, FXR1, APLF, PHACTR1, CARMIL1, ARL6IP1, H2AC6, ESRP1, C5, KLHL7, SF3B4, MOB4, SRSF3, PEX11A, PI4KA, TMEM269, RPN1, DDX50, NVL, COPG2, PLBD1, DOCK8, CENPN, VPS35, USF3, PSMF1, SEH1L, CHRNG, ABCB4, KIDINS220, RSF1, PCDH7, SLC37A3, CFDP1, TIMD4, OR8K3, UPF2, ATRN, OR5D18, ELAPOR2, CD5L, RRAGC, GRPEL2, ZCCHC17, HNRNPK, SHC4, GBP4, CS, PLEKHG1, FAM177A1, GZMB, SUFU, CATSPERT, SLC19A3, TMCC1, FAM114A2, OBI1, PPHLN1, CBLB, CCNG1, MATR3, YWHAZ, HMGN1, MUC2, MDM4, CCDC40, ABI1, CDKAL1, SYT9, RAB2B, TMX4, PCDHAC2, PRKCI, FYTTD1, OXR1, MON2, PPP2CB, AJAP1, KLF4, UQCRFS1, PDSS2, MYH6, TCEA1, AMD1, SLC22A15, CEP85L, DZANK1, KRT34, CWC27, HNRNPA2B1, POLR2A, SLC6A16, ATG3, CNOT6L, BAG4, MARCHF10, OR8U3, TRIM37, FRMD4B, CLTC, SLC24A3, SLCO1B3, NF1, CNOT7, TRPC3, NIPSNAP2, GPC6, LDB2, ZBTB3, RSL24D1, GSS, RSRC1, PIM1, RASA1, PEBP1, PRR23A, ZG16B, KCTD2, KRT86, IL27RA, RAP1GDS1, RNF167, SHISA5, CRIPT, GAREM1, PTPN14, ESCO2, NEDD4, LAD1, SLC4A1, KIF20B, CTCF, CCNJ, CSH2, RPL15, GTF2F2, NID2, BAZ2B, PKD2L1, HYAL4, ZCCHC14, PELI2, PRDM9, HFM1, AFF3, SCOC, CFAP144, SSBP2, AUH, TUBA1A, OR7G1, USH2A, OR7A17, ATP8A2, NUCKS1, PTGR2, XCL1, ADGRG7, GJA10, KRT31, C1S, TREH, EMB, C11orf65, ARMC10, GRM8, RNLS, PURB, CYP11B1, USP10, WSCD2, ELOA, UGT2A1, COL8A1, BTBD7, UBE2F, FSIP2, SCN2A, FBH1, SMIM15, PRR16, THAP12, SLC28A3, TMEM135, CDC73, WWP1, MYH2, DCAF6, SLC16A7, FBXO30, CMYA5, CEP128, COG1, AOPEP, TTC38, IFT70A, SINHCAF, NFYA, ZNF326, KRT13, JHY, TUBB4A, MAEA, RTKN2, HNRNPH1, ADAMTS20, P4HA1, STAM, GNG4, CALU, FKBP1A, KMT2C, KATNBL1, NMNAT2, TUBB1, TAF4B, CSF2RA, ARF6, DNAJA2, USP44, ACADM, STPG1, LRP11, SNX5, PLA2G5, MARCKSL1, CORO1C, ABLIM3, PMM2, GALNTL6, ACTB, MMD, PLSCR1, TUBA1B, MC3R, QRFPR, H2BC14, SLC38A6, PINLYP, MIOS, WFDC10A, GML, OR12D2, UBAC2, PDPR, AHNAK2, IKZF2, EDIL3, UIMC1, STK3, XRN1, ISCA1, DNAJA3, ZNF644, KCNJ12, LHX8, PLEKHB1, NALF1, SNRNP35, AKIRIN1, PHYH, CAVIN4, UQCR11, PRSS16, BFSP2, PIGB, GINS1, PPP2R1B, ERMP1, PLEKHA1, CNN3, PDCD10, KCNJ2, ADGRL2, ZNF385B, CCDC30, RAB23, POLE3, SNUPN, PPT1, FBLIM1, SKA3, ATG13, CXCR2, CAT, DEK, TUBA8, UVRAG, JADE1, ALPI, NDUFAF2, BPGM, FOCAD, EEF1A1, RHOBTB2, ZFP28, MRC1, P2RY8, RRM2, CTBP1, H2AC4, APOA1, PCSK6, DNM1L, GOLGA5, AK4, GOLPH3, SLC6A2, ZNF609, CSPG5, H2AZ1, ARHGAP10, ST6GAL1, NCLN, KANSL3, PBK, MPHOSPH6, ME1, PPIL1, ARPP19, MEAK7, DRC7, METTL16, CSNK1A1, CYP3A5, APBB2, WFDC1, CLEC6A, CTNNA3, TESK2, NAA25, THAP5, ENPEP, ALPK2, ZFAND5, PIK3C2A, FAT3, INPP5A, ATP1B3, TMSB4X, SLC4A1AP, SMIM20, C4BPA, CEMIP2, ARSK, GRIK2, FLVCR2, ZNF438, ASIC2, SH3D19, AMY2B, DIP2B, POMK, SCEL, SNRK, KIF11, ASMTL, OR2AG1, PDZD2, CD163L1, KIF16B, ACAD10, GK2, CDKN3, FAM81A, R3HDM2, FAM135A, ARPC4, CCDC28B, MYF5, DAP3, CD36, STK10, MCPH1, TMED7, TRPC4, GABRB2, GC, PARD3B, OR5L1, SLC35F2, FZD2, CAMSAP1, DAB2IP, CIST1, MRPL53, GSTM4, ACKR2, OR52N5, TPM4, RBX1, DDX10, ADAMTSL1, SEMA3E, HAS2, GIMAP4, TXLNA, MAPK4, ASH1L, PLEC, HAUS3, ACTR3, ANO3, EDEM3, SPAG9, DCLRE1C, HNRNPH3, SFTPD, GNPDA2, GAD1, NXN, GORASP2, TTC7B, TMEM39B, OLFM3, RAPGEF6, ACAD11, COL6A5, REG3G, RGS2, SLC30A9, LIAS, SKA2, STARD3NL, MYO9A, PCDHA13, MAP1LC3B, ADGRG6, GOLPH3L, KCTD3, SDCBP, ANKRD40, GALNT13, OXA1L, LRP6, CPEB4, CAPZA2, FBN2, SPIN1, SYT11, VPS13B, PPEF2, ZRANB3, HSPA14, ACTR2, EIF2B3, SLC9B2, TRAP1, CDCA7, SLC35F3, PDCL, GOLGA4, PNP, KCNJ3, ARMC8, RPL9, IKZF5, UBAP1, C1RL, SARNP, CSNK2A2, KCNN4, OR4A15, NR2C1, STING1, RANBP9, TSPYL1, SRPK1, AURKC, ADAM22, OIP5, ASNSD1, STX8, AKR7A2, ITGB1, YTHDF3, ACADSB, HNRNPF, PTGR1, GBE1, PSAT1, DISP1, STAR, SLC35G2, CBX3, DAZL, CRK, NBAS, MARCHF5, TUBB3, EAF2, MAPRE2, TAB2, PRPF4, UBE2I, METTL24, SLC2A3, CXCL17, ADGRA3, VPS37A, PKHD1L1, HMGN4, COQ10B, SLCO4C1, CETN3, UFM1, CYP19A1, PUM1, SMG6, WIF1, TEX14, LRPPRC, MEST, PILRA, PLEKHB2, H3-3A, CYP2J2, RASGEF1C, SKP1, RNASE4, RNF126, TMED2, ODAM, OGDH, ARID2, ZNF639, MIER1, TAF13, MLXIP, CHDH, MAN1B1, PIAS2, RIMS1, HIBADH, TBCEL, UBE2G1, CENPC, PKP4, SYNGR1, RNPS1, NME2, PSIP1, ZNF548, PTPDC1, TMEM171, OR52E2, SLC6A9, ARF1, MYBPHL, PDXK, MPZL3, JAKMIP3, AMIGO1, RNF144B, CYB5R4, AKAP11, PRDM5, RBMS2, CHRNA5, CAPRIN1, SAFB, RIMS2, IFT57, KCNT2, DNAJC18, OR52E4, KCNC4, KIAA0825, ALKBH8, MBP, RHOF, UXS1, RPS3A, ATP2B1, EIF4E, ASAP2, CD38, GART, CD200R1, SEC14L6, AAGAB, DNAJC11, SETDB2, ZNF768, PHF21A, ZNF451, KATNIP, PIK3C2G, COL6A6, MYH4, WDR89, B3GNT2, SNX24, PSME3IP1, SCAF8, NUP62, SNRPD1, PRKCG, RAB11FIP1, MLIP, MED1, SUGCT, BRAP, ATP8A1, GRM7, GIMAP7, STK32B, RPS6KC1, AMDHD2, VPS8, MMP1, VPS26B, PATJ, UBE2N, DHFR, OR5I1, DGCR6L, NETO2, RAPGEF5, ST3GAL6, KRT6A, SOS1, PANK1, LRRC36, DENND1A, ZNF521, TMEM220, ESAM, SPATA31F3, RRAGA, CYP4A22, EIF4G2, LAPTM4B, FNDC7, MFN1, MOGAT2, RPP14, SLC2A5, HEPACAM2, NAP1L1, HBA1, TMEM60, HIGD1C, IFI35, PGBD5, CSTB, SPAM1, RPL10, CD200, KCNMB4, IMMP2L, ENOSF1, PPM1D, CNTN4, SLC38A12, NEBL, SOCS6, SAXO2, EIF4H, DHX35, AADAT, TSPEAR, TMEM219, SERPINB2, PABPC1, PXYLP1, KCNJ4, STAT5A, PTGES3, POLR2K, BRIP1, AOAH, TSEN15, BRWD1, CCM2, SIRPB1, DNAI1, ZNF740, PGR, RRP15, B2M, HBB, MAP3K19, PRKAG2, TMEM67, CYP2W1, CBLL1, MB21D2, CALCB, VPS33A, RBM4B, SMIM10L1, PNRC2, DNAJA1, PPP1CB, ACACA, TDRD5, E2F4, CANX, GON4L, RAB3D, TULP4, STAG3, EML6, NAMPT, SMIM13, THADA, LAIR1, MRO, MYH7, PEAK1, FARS2, SEMA7A, ADGRE5, SCP2, LATS1, MOGAT3, C1QTNF3, BIVM, WDR36, OR4C6, CDK1, OR4C16, CX3CR1, HNRNPC, TBR1, SLBP, RCAN3, MAVS, TUBB2A, ART3, FZD7, ASF1B, KCNMB3, CSMD1, HAVCR2, EPPK1, PRKD1, SH3BGRL2, SLCO6A1, TAOK2, ELF1, ATMIN, PIEZO2, NDST1, ZMYND8, KRT15, DPPA4, ATP6V1A, CEACAM18, PMCH, ALMS1, SYNPR, PTPRU, TRMT5, EXOC2, ACOT2, KLHL1, PCDH15, CENPA, MIMS2, LMO7, ZDHHC5, HEBP1, KLRG1, PLCG2, SLC44A5, PPFIA2, HTR3D, CTNND2, ERICH3, LGALS7, ITPR2, CEACAM1, SPTBN1, ZNF37A, EHBP1, CTU1, CPQ, COMMD8, ACOT4, CDHR3, MIA2, WIPF1, MYBPC1, ADAMTS12, CRLF3, EIF1, MEX3C, SETX, SAMD12, HNRNPDL, RTCB, PRKAR2A, GPHN, PHACTR3, TTLL5, TRIM64, CCKAR, MTRF1, CAMK4, HBEGF, NOL4, ACTG1, EPS15, TRIM5, TUBB4B, GLUL, PARD3, TARM1, PLAAT3, TSG101, TRIAP1, DLGAP1, SCN3A, S100A7, PABPN1L, RPL13A, GRAMD1C, RNASEH2B, BRD10, CDO1, EHD1, LIPC, HSPA2, RPS4Y1, CORO2A, KLRB1, DENND4A, EI24, HDGFL3, NFX1, AFG3L2, MPZL2, CLU, MAP2K1, GLRX5, IFI27, TDRD7, AP2M1, DLG2, CTTN, ZNF462, CRISP3, ZFAND6, MATN2, ANO1, PPP2CA, SERPINB6, MRPL15, DTD2, ZEB2, TMEM165, NCOA6, CYP4A11, RPL39, HNRNPUL1, TENM2, GSAP, SHANK2, PITHD1, FERMT1, HOMEZ, SRRM1, RAD18, BCL2L1, G3BP1, CCR1, NSUN5, ADGRE3, RDH16, IL6ST, CEP70, TUBB6, SRSF9, NRXN3, MAML1, FBXO16, CNGB3, UPF3A, PEX5L, AAK1, MTAP, LMNB1, FOLR1, CDC42BPB, SLC41A2, TAX1BP1, UBE2V1, EIF4E2, PURG, LGALS9, MRS2, HBE1, APOL3, TAS2R10, PDZRN4, OR8I2, TUBB2B, ALPK3, PPP1R14C, SULT1C4, CTPS1, RFC5, RTN1, KIF3C, PTPRK, MAPRE1, MYOCD, AGPS, CENPF, CERKL, MZT1, SSRP1, TUSC3, PIGW, ATP5MG, PTPN13, HTATSF1, GPBP1L1, MCEE, ARL2BP, ABHD18, SUB1, SLC25A13, ZMYM4, EEF2, GALNT1, BAG1, YWHAG, PRL, RBM15B, CSNK1G3, CTNNAL1, ACSL3, NGRN, DOK7, OR13F1, DMTF1, MAP2K5, SDR42E1, AMPH, WFDC2, HYAL2, ZC3H11A, RDX, SP2, ABCB1, TUBG2, NFYC, BTBD9, CCNC, LRP1B, STEAP3, CCDC3, YWHAE, KHDRBS2, ITCH, ASPA, TRIO, CCR2, SRBD1, ADNP, WAC, ZNF423, MAT2B, SCN1A, FRAS1, GNS, PRKG1, INPP1, TMED10, IPCEF1, AP3S1, GSTCD, DNAI3, BLOC1S5, TLR6, AMN1, GRIA4, CLNS1A, CES1, GUK1, DCAF5, NRXN1, ISG20, UBL7, NUDT19, ZNF304, ACOT11, ATAD1, ANKRD6, EIF5, LDHA, CCSER2, WBP11, ZNF292, IL17RA, H4C12, ZNHIT6, ZC3H4, PHKB, SIRPA, SLC11A2, DSTN, PABPN1, MSMO1, NUP210L, MAX, TMEM254, FAM53C, ATP6V1D, ENAH, TMEM132B, CLDN10, PHAX, CAP1, PTGER3, SAA4, MMP16, SPAG17, DUSP7, CNTFR, SPACA7, SRPK2, HMGA2, PLPPR5, PAK2, RERG, TRPV5, ADAMTSL3, CLASP2, CSNK1D, CMTM3, BMP8B, TATDN1, HTR4, ZNF346, SUMO1, STK24, MCCC2, ITGB3, DIS3L2, TAAR8, TRIM24, TFG, AVEN, SPATA7, YPEL5, NPAS2, ECHDC2, XDH, SQSTM1, TMEM167A, MYO7A, COG5, FDX1, TMCC3, RAD51B, UCK2, MTMR2, TIAM1, WDPCP, CFHR5, NINJ1, INTU, SERINC1, TMEM123, PROM1, SMAD5

Column: 12864_2022_8441_MOESM2_ESM.xlsx-Table_S10-Unnamed_7
Caption: (See Methods). Using the MALBAC method [42], we amplified and sequenced a total of **1**  Additional file 2:
Genes (768): GRB10, PRKN, CSMD3, PRPF6, FGGY, ATP8A2, GXYLT2, MTR, DOK6, CNGB1, SMOC1, FARP1, CNTN4, ETNK2, ZNRF3, SPICE1, MEGF11, BRCA1, COL27A1, ITSN1, LARGE1, ACSS3, PLEKHG1, PRKAR1B, AGO1, RIPOR1, CLU, HIP1, ATG4C, ADGRD1, PLCB4, CDADC1, ROR2, MTF1, VEZT, RALGDS, MICAL2, PTPRE, DNER, FAM13A, SORCS3, MSI2, BMAL1, VWA8, RIN2, METAP1, CHD4, ALDOA, PEDS1, NAV2, MOV10L1, NDST3, ABCG5, ADH7, PALD1, MAP7, PRRX1, IGFBP2, MAP4K4, ADD1, ASAP3, KCNAB1, CIMAP2, CNOT11, ARHGAP10, CFAP61, CLCA4, TEAD1, NFATC2, SRMS, PCCA, NRG1, CHAT, MGAT4C, LPAR3, MGAT4A, PLPPR4, SMARCC1, FLNB, CBX6, CHL1, ITGBL1, ATP2B2, SLIT2, SDHAF3, DAB1, MFNG, SLC26A11, NETO2, OSBPL10, TRERF1, CDK14, COL4A3, SPOCK1, CD84, TMEM132D, VIL1, FGF2, TOX2, MYO3B, HEG1, SPECC1, IL18RAP, GPI, PATJ, SLC9B1, ATRNL1, CTNNBL1, KPNA4, ANAPC1, PLPPR1, PPP2R2B, TRIO, ADCY5, CCNJL, SLC4A4, MAP2K6, PACRG, IREB2, RFTN1, SYT9, CNBD2, ECE1, SCD5, NCAPD2, PDE4D, C1QTNF1, EPHB2, SLC22A9, PLPP4, OLFM3, OXCT1, FAM184A, DNAH10, STAMBP, CRB2, PCBP2, ELSPBP1, NKAIN3, CTU1, ADCY2, DKK2, TCF20, FAM171A1, ASIC2, MLPH, DAPK1, FANK1, CYSTM1, ITPR1, PI4KB, KLHL25, CA5A, SIK3, SCAF8, DMRT1, EPB41L2, ASXL3, TBCEL, PPM1L, MBOAT1, VPS8, SNCAIP, LTBP1, ARID1A, CUX1, BMPER, DENND5A, ANGPT1, CCSER1, PKP1, AVEN, FARS2, KDM8, ZNF521, B3GAT2, IMPG1, KCNQ3, GC, TDRD10, RRBP1, NTSR1, SLC41A1, MCC, SYNE3, P2RX7, NCALD, WWOX, LCLAT1, RFFL, TMC1, ASL, COL28A1, MOB3B, TMEM132B, AADACL4, SLC10A7, SLC20A2, DNAH3, MYRFL, NTRK2, FAM107A, CCDC149, MAGI3, MRPS9, WDFY2, NR6A1, CIB2, DCLRE1C, ICA1, TUSC3, NIBAN2, FHL2, STK33, TBC1D22A, ARHGAP30, PDE7B, KCNMA1, TPRG1, LIPA, SOX13, ANKRD55, CGNL1, LIPC, ONECUT2, PLA2G2A, PCSK6, ESRRB, ROS1, CAMK1D, ARHGAP20, HAO2, SMG5, CDYL2, CHMP7, NBAS, VSTM2L, CCL3, GCNT2, TAFA1, KDM2A, PLCB1, KRT20, IFT43, CA9, STXBP6, FER, DLGAP1, ARHGEF28, KCNK10, CLMN, TBX15, LHFPL3, ETV4, GM2A, LPCAT2, PSTPIP1, NCKAP5, LTBP4, MYO1B, GRHL2, TAFA2, MRPL22, PRKAG2, UNC13C, SCARA5, DOCK9, TNFAIP2, PCLO, GALNT17, NCOA2, HCN1, ITGA9, ARNT2, GABRB1, SGSM2, RBM47, SLC12A3, CLPB, MYH10, ERH, ANO4, GPC6, ALOX12B, DNMT3A, NAALADL2, RUNX1, DNAH5, TCF7L1, RAP1A, DNMT3L, POC1B, KCNIP4, SBNO2, PPP1R14C, HERC3, ACTN1, ADGRG1, LHFPL6, SEPTIN11, UCK2, KIF2A, GALNT10, AGT, SLC24A3, TAF1B, FMN1, MAPK9, PDE5A, RAI1, VPS41, CNTNAP5, TYK2, THRB, INPPL1, KCNS1, COBL, SGPL1, LNPEP, SCARB1, XRRA1, TMPRSS6, GALNT6, GRID2, MSRA, PLEKHH2, DAB2IP, CMYA5, PACSIN2, GFRAL, DNAH9, AGAP1, NPC1L1, MYL10, LRP1, DIS3L2, RCC2, WWC1, PIEZO2, ACAP2, ZMAT4, SLC9A8, ASMTL, CAPSL, PRKCA, NLGN1, UGT8, DNM2, POU2F1, TTLL5, TBX21, PAPSS1, CELF4, VIPR2, TBC1D14, SLC25A41, PAPPA, BDKRB2, AACS, HECW2, NCOR2, PSD3, GALNT13, MYO1F, PLXNA2, CFAP20DC, SNTB1, BRAF, KIRREL3, MEAK7, PDGFD, MYO5B, ASNS, TMEM230, FBXO31, GRID1, PC, IMPA2, ABO, CNOT9, KCNQ5, ACOT7, TRIM6, PTPRU, SNAI1, XXYLT1, GHRHR, CAMKMT, SLC1A1, KIAA1549L, DOCK1, DUSP8, NTRK3, FLT4, SV2B, FAM78B, SLC2A13, TRPC4, RANBP17, BMERB1, CD59, CDHR3, PLEKHG4, RNF38, NLRP12, N4BP1, IYD, PIAS1, M1AP, SSU72, CD8B, TTC23L, DYSF, IFI27L2, UNC5D, IGF2BP2, ZCCHC24, RBPMS, AFAP1, SEPTIN9, TMEM39B, TEAD4, RUNDC1, SSBP3, VOPP1, CTNNBIP1, TNFAIP8, MAML3, EMP2, DCLRE1A, AK5, DIAPH3, AGPAT3, GLRA1, ACOXL, CDC27, SLC8A3, TNRC6B, CFAP45, ADGRB2, ZMIZ1, TCN1, CNTN2, PDE6A, CSMD2, F13B, NEK1, ZBTB16, TSPAN8, NDUFAF2, PDE11A, SH3D19, PRG3, KIAA1958, PCDH15, FOXP4, LNX1, SPSB4, DISC1, NCAPH, ZRANB3, TANC1, PEBP4, GRM7, EMILIN2, ADGRB3, IL20RB, STRN, ANO1, PGBD1, TMC3, RAP1GAP, RALY, PCBP3, EHD4, LDLRAD4, PLA2G4E, TSPAN9, NCOA3, RGSL1, EML6, PBX2, NUP205, MPPED2, PPM1H, ZCCHC7, MDGA1, CALU, TPST2, FRMD4A, GUCY1A2, ENPP6, CPM, CHRNE, DNAI3, LRRK2, PHACTR1, CD24, GRIN3A, ASTN2, ARHGAP24, KCNB2, CIMAP1C, KCND3, COL12A1, RAD18, DTX1, FHIT, CCDC83, PTPRM, LMO7, C8B, CUBN, KIAA0825, JAKMIP1, FRMD5, SLC6A9, ANKRD11, SQOR, RASA3, GALNT14, PLCG1, TIRAP, PADI1, KBTBD12, GRAMD1B, TACC2, PID1, DAAM2, FSTL4, PKHD1, ZFPM2, CEP85L, SPRED2, TRAM2, ASAP1, C9, IQSEC3, NFIB, MS4A7, RAP1GAP2, ADAMTS2, ANKRD31, MEGF10, ADAM23, GPC5, SHANK1, ATF1, SASH1, TMEM117, ARMH1, AK8, LRP4, LEKR1, ARHGAP44, FMN2, PKN2, KCNJ6, ARHGEF7, NUBP1, APPBP2, SLC12A5, SLC10A2, YES1, FREM1, KALRN, PDE4B, SHANK2, SPP1, SORBS3, TRPV6, RNF175, CNNM2, SLIT3, NOS1, NFIC, HNF1B, SYT1, NOTCH2, TMEM132C, FHAD1, BDH2, KIF5C, ITGAL, NELL2, ZNF280A, CRB1, CACNA2D2, DOHH, RASGRF2, MAP1LC3C, HHAT, FBXO22, C1RL, APLP2, ZDHHC14, TNFRSF19, PTPRO, OTUD7A, CHEK2, NLRP8, SLC24A4, PKNOX2, TMTC3, EHHADH, SIDT2, WEE2, CDH12, SLC27A2, GPR158, ELMO1, FGF1, SNX29, TM4SF20, TENM4, LRRC58, ENPP2, SHROOM3, CACNA1C, AGMO, KCNMB3, CASQ2, ARHGEF10L, RGS2, PEX16, CCDC146, SLC25A37, ZNF704, MED12L, PHF21B, NTF3, EXD3, MCPH1, GRK5, UBE2D3, ARHGAP35, CRPPA, MDFIC2, NFIX, BMP6, PALM2AKAP2, CCDC180, MTCL1, ALPK2, NISCH, PDPN, EVC, LRMDA, GNG7, PAX7, DST, CTNNA2, ADAM2, COLEC12, VPS13B, MATN2, CCDC170, DOCK5, TIE1, SLC22A3, PLSCR1, FOXO1, ANKH, GCK, ZNF710, NRG3, PCSK7, GALNT18, CPA6, NRCAM, RTN1, PPP1R12A, GORASP2, STX18, DIP2A, WWP1, SEMA5A, INCENP, FAT1, OPRD1, IPO4, HHLA2, NOX4, OTOG, RTN4R, LACC1, BANP, OLFM2, FTO, CDC14B, NUDT3, LY86, SDAD1, MIPOL1, TULP3, DCDC2, CSMD1, CENPE, RILPL1, IRAK2, FCRL5, BCKDHB, EVC2, VSNL1, HSPBAP1, SIAH3, ABCC3, PRRC1, SETBP1, ANXA3, HOMER1, TBCA, XDH, RGS6, KSR2, ST18, CERKL, GRHPR, CYP2F1, JADE1, DNAH8, FSTL1, KATNIP, ERC1, ZFPM1, ASTN1, CFAP161, KCNT2, KCND2, SIDT1, RYR1, EYA1, ACBD6, PCSK5, HIVEP3, SLC2A9, LAMA1, MEIS3, MVB12B, TRAF5, CNIH3, PTPRS, SEPTIN10, HLCS, KIAA1217, SESTD1, DPYS, B3GNT2, EFCAB10, CTSH, SARS1, TMTC1, MACF1, NUBPL, AMBRA1, ZNF618, PMEPA1, ITGA3, ANO2, EFCAB8, NEK6, KCNH1, SCLT1, CFAP54, PHYHIPL, LITAF, ENO2, BEAN1
